Paper: PMC10726891
Gene lists read by software from the paper's tables and supplementary files (Rummagene). Names were converted to human gene symbols, whatever the organism studied; row order is not kept.

Column: CAM4-12-21172.nxml--Marker
Caption: to primary human colon cancer tissue macrophages with a mean log2 fold change (Table **5**)  scRNA‐Seq marker expression in peripheral blood monocytes (N = 2099) versus primary human colon cancer tissue TAMs (N = 103)CD80CD86TNFαIL‐1βIL‐6CXCL10CD206IL‐10IL‐8CCL18CCL22MMP2MMP7MMP9MMP12ADAMTS1ABHD5MGLLTLR4AP‐1
Genes (14): MMP2 MGLL MRC1 TLR4 MMP9 CCL22 ABHD5 CD80 ADAMTS1 MMP7 CCL18 CD86 MMP12 CXCL10

Column: CAM4-12-21172-s001.docx-1-Marker
Caption: individual wells of cells harvested and are the result of the experimental setup (Figure **S1**)  Data S1  Click here for additional data file
Genes (14): CCL18 MMP7 CD80 IL6 TLR4 MMP9 IL10 ABHD5 MMP2 CXCL10 MGLL CCL22 MMP12 MRC1

Column: CAM4-12-21172-s001.docx-2-Marker
Caption: individual wells of cells harvested and are the result of the experimental setup (Figure **S1**)  Data S1  Click here for additional data file
Genes (15): CCL1 PTPRC TREM2 CD209 IL1R1 ITGAM CHI3L2 STAB1 IL27RA CCL17 CHI3L1 CLEC4A ARG1 IGF1 F8A3

Column: CAM4-12-21172-s001.docx-3-Marker
Caption: individual wells of cells harvested and are the result of the experimental setup (Figure **S1**)  Data S1  Click here for additional data file
Genes (16): IL6 CXCL10 TLR4 ADAMTS1 MGLL MRC1 CD86 MMP12 MMP7 MMP2 ABHD5 CCL22 CCL18 IL10 MMP9 CD80
